Gene lists read by software from the paper's tables and supplementary files (Rummagene). Names were converted to human gene symbols, whatever the organism studied; row order is not kept.

Genes (5): FCER2, CD4, CD8A, CR2, FOXP3
Column: cancers-17-02379.nxml-Table_A1-Antibody

Paper: PMC12293609
